Source: Rummagene, which extracts columns of genes from supplementary tables. Genes are given as human symbols even where the study used another organism, and not in the table's order.

Genes (6): ESR2, FXN, LDLR, LIPC, LPA, THBS2
Column: AN20758251-07-015.nxml--Gene; AN20758251-07-015.pdf-15-Unnamed_0
Caption: factor. An example calculation of the individual risk of myocardial infarction is shown in **Table 6**  Individual calculation of myocardial infarction risk based on genomic data (according to [108])PretestPost-testLPATHBS2LDLRLIPCESR2FXN

Paper: PMC3347589
